Paper: PMC5459968
Gene lists read by software from the paper's tables and supplementary files (Rummagene). Names were converted to human gene symbols, whatever the organism studied; row order is not kept.

Column: bctt-9-393.nxml--Gene
Caption: the mean expression of five reference genes to generate an overall recurrence score (RS; **Table 1**)  Genes included in Oncotype DX assayGrb7HER2ERPRBCL-2SCUBE2Ki-67STK15SurvivinCyclin B1MYBL2MMP11CTSL2CD68GSTM1BAG1B-actinGAPDHRPLPOGUSTFRC
Genes (11): ERBB2, TFRC, CD68, GSTM1, SCUBE2, CTSV, GAPDH, MMP11, AURKA, MYBL2, BAG1
